Gene lists read by software from the paper's tables and supplementary files (Rummagene). Names were converted to human gene symbols, whatever the organism studied; row order is not kept.

Genes (31): CREBBP ATM CDKN2A FGFR1 PIK3R1 SPEN PTEN ENAH SMARCA4 FAT1 EGFR VHL RB1 PLAUR NF1 ARID1A MTOR CASP8 SYK KRAS ERBB2 FBXW7 APC PBRM1 SETD2 PIK3CA NOTCH1 BRAF KMT2C TP53 BIN1
Column: ijms-19-00545.nxml--Gene
Caption: mutations have been discovered in samples recovered from patients with different types of cancer (**Table 2**)  Alternative splicing-associated mutations in cancer-related genesAPCLUADARID1AESOLUSCUCECATMBRCACLLCRCDLBCLHNSCKIRCMELBIN1BLCABRAFMMOVCASP8CDKN2ACREBBPEGFRNBENAHERBB2FAT1FBXW7FGFR1KRASMLL2GBMMLL3MTORNF1NOTCH1PBRM1PIK3CAPIK3R1PRADPLAURPTENRB1SETD2SMARCA4SPENSYKTP53VHL

Paper: PMC5855767
